Paper: PMC9332106
Gene lists read by software from the paper's tables and supplementary files (Rummagene). Names were converted to human gene symbols, whatever the organism studied; row order is not kept.

Column: jcdd-09-00233.nxml--Nearby_Gene
Caption: including rs59660701, rs13070730, rs11709525, rs186696265, rs4714070, rs2179517, rs1556516, rs10774625, rs2071382, rs56390833, rs429358, and rs12461964 (**Table 1**)  Single-nucleotide polymorphisms used as instrumental variables in the Mendelian randomization analysesLOC105373782FGD5BSNLINC02520H2AC7/H2BC7/H3C4CDKN2B-AS1ATXN2FESCHRNA5APOE
Genes (6): APOE, ATXN2, BSN, CHRNA5, FES, FGD5
